Paper: PMC9348576
Source: Rummagene, which extracts columns of genes from supplementary tables. Genes are given as human symbols even where the study used another organism, and not in the table's order.

Column: LSA-2021-01205_TableS3.xlsx-data-Unnamed_7
Genes (55): TIAM1, SPATC1L, GRIK1, CLIC6, KCNJ6, UBASH3A, NRIP1, AIRE, PIGP, ERG, PKNOX1, CFAP298, BACE2, RCAN1, HLCS, CBS, ETS2, VPS26C, RSPH1, APP, RIPK4, SIM2, CBR3, OLIG2, PDE9A, SUMO3, HUNK, BRWD1, PCNT, PRMT2, GATD3, BTG3, PSMG1, SOD1, RIPPLY3, DYRK1A, USP16, PCP4, FTCD, RUNX1, SYNJ1, WDR4, BACH1, ITSN1, USP25, CHAF1B, MORC3, DSCAM, ADARB1, NCAM2, DOP1B, RBM11, HSPA13, S100B, CBR1

Column: LSA-2021-01205_TableS3.xlsx-data-Unnamed_15
Genes (1174): PKD1, RAPGEF4, H3-3A, LARP6, PDE4DIP, BICD1, PCYT1A, TRIM33, MAGI3, PCMTD2, HECTD4, TAF6, SDCBP, HPS4, XRCC6, THBS1, OSBPL8, YWHAB, CAP2, SCYL2, SLX4, CHCHD3, DLEU7, NR2C1, POLR3B, MORF4L1, TXLNG, GAR1, SNX1, TMEM59, ST13, ADD3, PKM, CDC42BPB, MLST8, ATP5F1A, CCDC15, CXXC5, APBB3, RFX5, HDAC9, EXOC1, ZMYM5, ADAMTS1, NELL2, GFAP, JAK1, SPTAN1, MCRS1, RXRG, ZBTB4, ZNHIT1, LMO4, ZNF528, NPC1, ABHD14A, MPPED2, MAPK8IP3, UBQLN2, GSK3A, MRFAP1L1, ARRB1, USP8, ZNF329, YME1L1, NASP, PIK3R1, PRKAR1A, STAM, IDS, USP32, PLEKHB2, VCPIP1, AARS1, ASB3, ADAM23, GDI1, CADM1, LRP4, PRPF8, RAP1GAP2, EIF4A2, REPS2, HSD17B4, KPNA3, CBFB, TOLLIP, MERTK, ZNF521, MED4, USP13, CTDSP1, UBE3A, ENPP2, CCDC13, GAD2, PEG10, NAV3, ATP6V0A1, ZEB2, UBQLN4, ARCN1, PRSS3, NCKAP5, AKAP6, FRY, SF3A2, USP34, PRKD2, PLP1, NR4A2, BIRC2, IST1, CRTAC1, KPNA1, RTRAF, SKIL, ZNF841, LTBP3, ZNF473, ZNF181, CUL9, RTL10, PC, KCNQ2, MEGF9, MTUS2, KPNA6, PLEKHH1, ACTR3B, DEF8, SATB1, CPNE5, HNRNPK, ZNF592, NDUFA10, DNAI7, ACTN4, KANSL2, DGCR6, TUBA1B, TMED4, MGAT5B, USP7, COPA, TSC2, SDHA, GNB1, TTC7B, PSMD2, MED13, CEP63, EIF2AK1, JPH1, CAMK2A, TRIM32, SARS2, PDGFRB, ABCA2, SOX10, CEP70, CUEDC1, CYLD, TAOK1, MYRIP, APC, TERF2IP, NCAM2, ARID1A, ACO1, RPS10-NUDT3, KRIT1, CCT7, PADI2, CASK, AKAP8L, ZNF251, SORBS2, MORC3, ZNF214, MIGA1, EIF3D, RCBTB1, EWSR1, KDM6A, DROSHA, COPS5, SULT4A1, FHL1, LGI1, TXNDC15, TUBB4A, METTL8, ACBD3, AHCY, FAM120A, DNAJA1, CNKSR1, NECAB1, PPP3CB, IFT172, MACF1, BEX4, MYNN, GALNT2, OAZ1, CHD4, TMEM168, MSTO1, TMEM222, HLA-DRB1, RAB6A, RNF10, SOS2, RBFOX3, YWHAG, DNAAF9, EFEMP2, TARS1, METAP2, HLA-B, TRIP11, TRPM7, VPS72, OLR1, MYO6, PLXNB3, CUX1, SNAPIN, TET2, CADPS, FRMD4B, MKLN1, SMARCA4, KIFC3, GAMT, PIAS2, VIM, YY1AP1, RAP1GAP, YWHAE, ASH1L, FEZF2, VPS35L, PTPN13, ZNF365, HSPA5, BFSP1, VARS1, USP28, ZNF423, IFIT5, KALRN, DSCAML1, CREBZF, GM2A, PDLIM5, AGTPBP1, NETO1, KANK2, DGLUCY, CELSR3, HSPA2, OLFM1, ARHGEF10, MAPK8IP2, CCDC85A, CSNK2B, ZNF202, FOCAD, PICK1, POGZ, ATRX, UBE2A, EFNA1, CKAP5, TRAF2, KIF21A, PSMD7, CLIP4, RRBP1, YLPM1, LRP2, WDR13, COPB1, WDR59, TUBB2A, DLG2, PLEC, APBB1, IQSEC2, OBSL1, LAMB1, NRCAM, TARBP1, DCHS2, MDH1, TRIM59, TRIM9, WAC, CLTC, NAP1L1, EYA3, LMO7, TMEFF1, NR1H2, FBN1, ARMCX4, UBE4B, IFT54, HSP90AA1, ITCH, SPTB, AMOTL2, ZNF343, OAT, RAD54L2, PPP1R16B, PREX1, PJA1, CCAR1, AP2A1, BECN1, FLII, TTC27, CTNNA1, ZNF302, EIF4G2, CEP350, C1S, SPTBN4, NDST1, S100B, ADAM22, BTG3, CCN2, SEMA4D, SMC1A, CAMK1, PCSK6, ZMYM4, ZNF662, MIA2, NOMO2, IFT122, MAP3K10, BEX3, STX18, DMXL2, CCDC6, SH2B1, TOP1, GPRASP2, USP54, ERBB3, NFE2L2, CIAO3, MRPS9, NAPA, AHCYL1, RPL13, STAT6, KIF1A, PTPRK, WRAP53, STMN1, UBE2O, SIAH1, ASTN2, RSL1D1, PPP4R3B, PNISR, RGPD6, BRD2, YARS1, ATRNL1, CTBP1, EIF4A3, ANK2, REPS1, PCGF2, USP9Y, PSMB4, CRYL1, ZIC3, XAB2, HNRNPF, PNMA2, DNER, IMMT, VPS39, COMMD1, HSP90AB1, CACHD1, PPP3CA, DCN, PAK1, FAN1, MTPN, DCLK2, CNOT2, OXR1, SNTA1, HSPH1, PTK2, DDIT4L, RECK, PAX6, UBE4A, E2F3, ATM, CNTNAP1, COG2, ARIH2, PTGES3, MITD1, AKAP17A, TMEM131, SH3BP5, SNAP25, NUP43, MFGE8, ZNF565, CEP57L1, CEP85, ZMYND8, TUBB, CA11, TRIOBP, TNFRSF25, SURF6, DOCK3, POLG, DDX3X, VCP, NEMF, CRNKL1, POLDIP2, PLK2, DCLK1, CTR9, CALM1, SH3YL1, BAIAP2, NAGK, STAT1, EDIL3, DNAJB9, ABCF1, RBCK1, GATM, NISCH, MCF2L2, GNPTAB, DDX18, GLUL, STAB1, FBH1, MCHR1, CNTN4, NAPB, ZNF234, UBA3, IQGAP1, XRN2, RNF216, GPR37L1, ADAMTS9, RUFY3, PRKDC, TRAF6, FUZ, NARS1, MPRIP, PRRC2A, CHD6, DNM3, ZNF836, EIF4A1, LDB2, NRBP1, PRKRA, MORN2, CTSB, HPF1, RNF123, MAST1, ARHGAP5, MAT2A, EHMT2, ZNF224, SF3B4, ANXA7, RARB, GIPC1, RYR3, KLHL4, DALRD3, FBXW11, ZNF92, CYRIA, ZNFX1, KPNA4, CKAP2, MTA3, MICAL2, QTRT1, ZBTB47, DNM2, ZNF512B, SEZ6L, SUPV3L1, CRIM1, TRIP12, MTMR3, RETREG1, TPP1, KLHL7, FBXW4, STAG1, KDM6B, ZNF334, WASL, TSPYL2, RPH3A, STAT3, NCAPH2, ZNF624, TUBG2, PCCB, RSBN1L, BICD2, CLPB, RAB11FIP4, ADAM19, APOE, LRSAM1, TDP2, DNM1, ENPP5, UBA7, TF, USP2, ZNF558, DLAT, ZNF34, ZNF7, TUBB4B, SH3GLB2, CNPPD1, PLCG1, KIF1B, CIAO2B, GPRASP1, MAGI2, HIPK1, ADNP2, DCAF5, ME3, AP2B1, DCTD, PTPRA, DENND6B, TRPS1, ZNF660, OTOF, CLIP2, HECTD2, CFH, WDR17, EIF3C, SPOCK2, CORO1C, LURAP1, HERC2, MIPOL1, TLN2, DAD1, NCOA2, GPSM2, KPNB1, MLEC, TTYH1, DCAF8, SMARCE1, U2AF1, SRXN1, LRP1, CABIN1, RNF38, FAF1, NCBP1, UTRN, ZNF83, NECAB3, DCTN6, HSP90B1, APPL2, CD74, PBX2, SESTD1, SEC23IP, CFAP91, RANBP9, ACAD8, NF2, COG4, TNPO2, ST18, SGSM3, EZR, KHDRBS1, TRAPPC1, PABPC4, SMYD3, NFE2L3, BRWD3, NDUFB7, CNRIP1, WAPL, IFT74, MKRN3, GNPTG, RDX, DHX30, TBC1D23, PIK3R4, UAP1L1, NIPBL, JPH3, SMYD2, MTM1, FMN2, CLSTN3, ATP2A2, ABLIM1, PSMD4, PFDN2, R3HDM1, CERCAM, PLAAT3, BTRC, CCT2, CORO2B, GTF3A, STUB1, ZNF84, SETMAR, ALAD, SPECC1, PLAUR, SCG2, SPRYD7, NABP2, METTL26, RELN, YPEL3, ZKSCAN5, LRRCC1, EEF1A1, STX1A, PDZD8, LEO1, TCERG1, SRI, S100A10, DSCAM, JAKMIP1, SETDB1, ZNF584, RPS24, TRIM68, TM2D3, DYNC2I1, GUK1, HSPA1B, SACS, EPS15L1, TRIM5, SHANK1, SPRY2, P4HTM, RORB, GTF3C4, UBC, WARS1, CSDE1, ZNF292, MAP1S, FAM86B1, RAI14, HMG20A, ITGB8, HEXB, SLC6A1, DDX27, EPHB6, BRCC3, CIPC, SLF2, DYNC1I1, ZNF821, CRTAP, ALDH5A1, CLIC4, PLA2G3, SERPINE2, DST, CHUK, YWHAH, ROBO1, ECE2, TAF1, NMT2, MAN1A2, DHX35, RUFY2, ATP1A2, WDR3, PREPL, GLUD1, SH3D19, ZNF18, DCAF6, LIMK1, DKK3, GFPT1, ZBTB43, PAK2, SEC31B, ZNF605, GDAP1L1, LRBA, PTGES2, WBP11, APBB2, NHP2, USPL1, PBX3, MYT1L, SLC4A3, PPT1, QKI, GLIPR1, DAZAP1, CTNND2, ATG5, ERC2, CYTH1, RAB5B, DIP2A, TUBB2B, MYO5A, FGFR1OP2, PSMC1, MVP, SMG5, UBR4, SIPA1L1, UROD, MAPK8IP1, CAMLG, LDB1, AFDN, SOS1, MRFAP1, TUBGCP5, ATP5MF, DYNLL1, NDUFB5, EEF1A2, ITGB3BP, MOAP1, RILPL1, PITHD1, PRDM4, SGSM2, TNKS, ZCCHC8, AGAP3, USP47, ATP13A1, SBNO1, ZNF227, ZNF350, NCK1, ZFC3H1, HIVEP2, SF3B2, NEUROD6, KIF5C, FOXRED1, HMOX2, WIZ, ZNF785, PDCD7, RHOBTB3, PEG3, VWF, TRIM66, FLOT1, WDR47, TNKS2, KDM4A, TTLL12, ZNF655, USP25, ANKRD24, TAF1C, ATF6, HSPA9, MBD1, FAIM, STAT5B, PPRC1, CRYAB, NR1D1, KDM5A, ZRSR2, CMAS, DYNC1H1, ANKRD6, CCN1, FUT8, MORF4L2, WASHC4, SNX6, SF1, ACTB, BATF2, ZNF606, WHAMM, ATXN10, SMAD2, IFT88, LRP1B, PPP5C, TRIM37, PINK1, TUBB3, EXTL3, LRRN2, LMO3, EEF2, RNF111, CLU, SUPT20H, XPOT, GIT1, GTPBP6, NSUN2, DNAJB2, GRHPR, PSAP, LARS1, APPL1, PSMG2, PPP2R5E, SGTA, HERPUD2, TRIM8, THAP4, PPP4R1, SF3B1, ZBTB44, EFEMP1, CTTN, APBA2, SIPA1L3, MIB1, WIF1, GAS7, JCAD, COPS4, FN3K, RASAL2, LRRC4, TCOF1, DARS1, CYTH3, BHLHE40, ASCL1, RABEP1, PCBP1, PPME1, PMS2, GUCY1B1, NELL1, AFF4, SYNGAP1, DLGAP1, ACTR8, AKR1C3, DLG4, ACOT1, SHTN1, APC2, ADAMTS8, ZBTB38, ZNF532, CNOT3, MRPL38, FBXL16, FPGT-TNNI3K, MYO1E, GABRD, PDE2A, TSG101, SPARCL1, ZNF793, TXNDC11, HEY1, HSPA1A, ITSN1, CLK1, ZNF133, PIP4P2, POLE4, USP11, WBP2, EXOSC9, PSMA3, CEP85L, SCAI, CARS2, CIT, MTA1, ABCC5, PSMD1, KDM4C, ZBED5, PAICS, SPRED1, NUFIP1, KDM3A, SUPT5H, ERCC1, APEH, TTLL5, DSP, EGLN2, ZNF76, FMNL2, GLS, NGEF, ANKRD49, MYCBP2, ANK3, MAGED1, KDM5B, THOP1, MAP3K11, SORBS1, GUF1, OSBPL1A, AGAP2, MAP4K4, DPM1, DZIP1, JADE2, NUCB1, GEN1, ADGRB3, KRT222, ADAM9, SNRNP48, JMJD7-PLA2G4B, VPS9D1, FBXO11, METAP1, BTBD1, RPS27A, KCNAB2, NEFM, ATRN, UQCRC1, POLR2C, CTSL, ARMC8, CHPF, PIAS3, DMAP1, STAMBP, NEUROD2, MTMR10, RHOG, SEC31A, TRIO, PPP3R1, RALBP1, PLEKHB1, ARFGEF2, NFKBID, ARL13B, ANKRD54, SNRNP200, SRGAP2, HLA-A, SENP6, LMO2, SOX6, SYNC, ZNF189, POLR1C, VLDLR, SMURF2, LGI3, SGTB, PBX1, HARS1, NEFL, ATP6V1B2, RNF40, RBL2, DIS3L, VPS45, MLLT3, ASPA, B4GALT3, ALKBH6, HEATR6, NAP1L3, DNMT1, MADD, LRRFIP1, ZBTB5, CAND1, RPL27A, ENC1, MICU1, ZSWIM8, CRMP1, NBEA, ATP5F1B, RAD23B, INTS8, MBD4, MED13L, ARHGAP1, SYT4, DPYSL2, AIP, PARP1, IFT81, ODF2, HUWE1, RBP4, WDR19, ZNF439, ZNF879, ATIC, UNC13B, ABTB3, CEP290, SHARPIN, GFPT2, TRIM52, NDRG1, ZNF331, SHROOM2, USP33, CHD9, DNAJC14, SOX9, CADPS2, STAMBPL1, PKNOX1, IPO5, CNST, ARG2, MYH14, TERF1, ODF2L, TOMM6, MTMR2, CNOT8, VPS54, SESN3, TARS3, REV3L, CAPZA2, SPTBN2, SMARCAD1, CMYA5, ZNF583, PGK1, PDHB, CIB1, XPC, TSPAN7, BLOC1S2, AGAP1, HLA-DRA, PPFIBP1, ZNF197, FOLH1, MSH3, RBM22, SRPK2, VSNL1, PSME1, ZCCHC12, ASTN1, RPRD1A, LRPAP1, LONRF1, ALPL, FAM53C, EIF3F, GEMIN8, DAAM2, EIF4G1, TAF12, AP2M1, COG1, CS, ARHGAP21, DVL3, RPL15, OGT, FEZ1, TTC17, MAGEH1, FCGR1A, ABHD12, GORASP2, ZNF619, MTIF2, HDAC6, ZBTB11, SERGEF, KIAA0319L, NAA25, USP9X, DLST, HECTD1, PCM1, KIF3A, ALDOA, NPRL2, TTC28, SYNM, PIAS1, KRT83, H3-3B, SCRIB, NAP1L2, DNAJA2, ARK2N, SMPD3, NSMF, KIF5A, SPRED2, RAP1GDS1, MRPS35, WDFY3, KCNN1, ERC1, LNX1, SCG3, ARID5B, SULF1, CORO2A, PSMD5, NR1D2, ANKRD36, ZFP36, FBXO7, PARVB, JAKMIP3, LDLRAP1, VPS26A, APBA1, EPRS1

Column: LSA-2021-01205_TableS5.xlsx-Feuil1-VIOLET_GO_0050767_Regulation_of_neurogenesis
Genes (26): IMMT, NRCAM, ASCL1, YWHAH, PBX1, TIAM1, PTK2, RHOBTB3, MAGI2, MAP4K4, OLIG2, NSMF, SYNJ1, MACF1, APBB1, MIB1, ZMYND8, SPTAN1, NFE2L2, PTPRD, APOE, KHDRBS1, SHTN1, PPP3R1, CPNE5, SNAP25

Column: LSA-2021-01205_TableS5.xlsx-Feuil1-ORANGE_GO_0048812_Neuron_projection_morphogenesis
Genes (26): SPTBN1, SPTBN2, SPAST, APOE, DCLK1, KIF5A, FEZ1, PTK2, NRCAM, KALRN, APP, APBB2, KIF5C, DSCAM, CNTNAP1, SHANK1, CAPRIN1, PTPRD, NASP, S100B, RIPPLY3, PPP3CB, SPTBN4, SPTAN1, BAIAP2, CLASP2

Column: LSA-2021-01205_TableS5.xlsx-Feuil1-Unnamed_3
Genes (6): STMN1, TUBB3, TIAM1, UBC, TUBE1, YWHAH

Column: LSA-2021-01205_TableS5.xlsx-Feuil1-RED_GO_0051962_Positive_regulation_of_nervous_system_development
Genes (20): SCG3, MACF1, TUBB3, PTPRD, CAPRIN1, ASCL1, PPP3R1, APOE, MAGI2, KALRN, ZMYND8, FEZ1, SHTN1, TIAM1, NRCAM, SORBS1, DSCAM, NFE2L2, OLIG2, EXOC1

Column: LSA-2021-01205_TableS5.xlsx-Feuil1-GREY_GO_0045665_Negative_regulation_of_neuron_differentiation
Genes (13): PTK2, OLIG2, MIB1, EXOC1, VIM, YWHAH, APOE, APP, GFAP, ASCL1, GDI1, MAP4K4, RHOBTB3

Column: LSA-2021-01205_TableS5.xlsx-Feuil1-PINK_GO_0043632_Modification-dependent_macromolecule_catabolic_process
Genes (26): SPTAN1, BTBD1, RAD23B, STUB1, FBXO11, UBE2A, UBQLN1, HNRNPK, UBQLN2, VCP, BTRC, PTK2, TTC3, UBC, NFE2L2, WAC, FAF1, HSPA1A, GIPC1, LNX1, GDI1, PSMA3, DNAJB9, HECTD1, USP9Y, CLU

Column: LSA-2021-01205_TableS5.xlsx-Feuil1-GREEN_GO_0022008_Neurogenesis
Genes (57): EEF2, NSMF, RORB, PTK2, PSMG1, RUNX1, APBB2, CPNE5, CLU, NFE2L2, KHDRBS1, APOE, MAP4K4, RHOBTB3, ARHGAP21, MAGI2, ERBB3, VIM, DSCAM, NRCAM, PTPRK, B4GAT1, PBX3, MTMR10, APP, YWHAH, DKK3, SPTBN4, NAPA, SORBS1, KIF5C, RAP1GAP, RIPPLY3, DTNA, SPTAN1, PPP3R1, TIAM1, ZMYND8, S100B, PITHD1, NARS1, SPAST, PAK1, KALRN, PPP3CB, PTPRD, PBX1, MTPN, TRAPPC1, SPTBN2, UBC, SMARCE1, MACF1, STMN1, HSP90AA1, EHMT2, SHANK1

Column: LSA-2021-01205_TableS6.docx-0-Gene
Genes (33): LIMK1, KLRK1, SIPA1L1, SMARCC1, FAM53C, CLU, CREBBP, DSCAM, DGCR8, SNAP25, GRIK1, HUNK, DLG2, KCNJ6, HCN1, EP300, TOMM20, SMARCA4, ITSN1, DYRK1A, SMARCA2, DLG4, DLG1, TIAM1, STX1A, DROSHA, AGAP3, RIMS1, BIN1, MYC, KCNQ2, SYNPO, APBA2

Column: LSA-2021-01205_TableS4.xlsx-Sheet1-Unnamed_1
Genes (141): ATP2A2, RSL1D1, DOCK3, DNM1, BFSP1, ZNFX1, CUL9, POGZ, CLTC, PRKDC, TRPM7, LRRC4, LARP6, TRAF6, JPH3, SEC23IP, HSPA9, SYNGAP1, TTC27, PTPRA, ATM, MYO1E, TRIO, WIZ, FRY, ATRX, SH3D19, ZNF133, DCHS2, PCGF2, MADD, MIA2, SNRNP200, CHD4, ACTN1, PRPF8, KIF1A, CAMK2A, NISCH, SMARCA4, ZNF197, DYNC2I1, IFT172, DNAI7, LRBA, PDE4DIP, TRIOBP, CEP63, ARID1A, MTMR3, SF1, SMC1A, DIS3L, HIVEP2, SPTB, SPTAN1, TAF1, CEP85, GNPTAB, WDR19, LRP2, BHLHE40, VWF, ROBO1, TNKS2, ATP6V1B2, EEF1A2, UQCRC1, H3-3A, STXBP1, ATP1A2, DYNC1H1, OGT, ANK2, ZMYM4, SRGAP2, SGTB, CTSB, RPS27A, AIP, MTA1, RPH3A, DALRD3, NRIP1, LARS1, ADAMTS9, DYRK1A, TRIP12, DLG4, TRIM5, SPAST, CASK, CCT2, LRP4, CTBP1, UBE4B, HECTD1, SGSM3, EIF4G2, DDX3X, CLSTN3, PLEKHB2, DST, HUWE1, DNMT1, CNOT2, ZEB2, KDM6A, RAD54L2, FMN2, AGAP1, CNOT8, ACTN4, CNOT3, PKD1, ANK3, SNAP25, DHX30, DSP, CDC42BPB, NIPBL, CIT, USP9X, PEG3, SETDB1, MED13L, EXOC7, KCNQ2, TNKS, DLGAP1, WAC, ZNF365, BRWD1, MYCBP2, PPP3CB, TRIM9, SYNJ1, STAG1, MED13, SKIL, PRMT2

Column: LSA-2021-01205_TableS4.xlsx-Sheet1-Unnamed_3
Genes (70): RUNX1, ARFGEF2, PGK1, KCNQ2, SOX10, DPM1, SOS1, GATM, ATRX, SYNE1, ZEB2, CEP290, PAX6, GFAP, LRP1, POLG, WDR19, PCNT, UBE2A, CASK, AHCY, KDM6A, LRP2, VLDLR, FBN1, IFT172, OBSL1, SMARCE1, ANK3, MTMR2, NR4A2, ATP1A2, DYNC1H1, TSPAN7, NSUN2, GDI1, SDHA, MYT1L, EIF4G1, STXBP1, IDS, CBS, PC, ARID1A, ATP2A2, ANK2, VPS39, ACTB, MYO1E, DYRK1A, HLCS, SMARCA4, SPTAN1, HUWE1, UBE3A, TUBB2B, NIPBL, TRIM32, GAMT, POLR3B, SPRED1, SYNGAP1, PLP1, SMC1A, ALDH5A1, ASPA, PARP1, YWHAE, IQSEC2, TSC2

Column: LSA-2021-01205_TableS4.xlsx-Sheet1-Unnamed_5
Genes (80): THBS1, KIF5C, BRWD1, ZNF565, MADD, CRTAC1, MED13L, ASCL1, DLG4, KDM5A, ZCCHC8, WDR13, KIF1A, EEF1A2, TNKS2, KDM6B, PRKRA, DDX3X, TNPO2, BRWD3, MED13, MAPK8IP1, CYTH1, TRIO, PIAS1, ZNF292, SLC6A1, REPS2, NGEF, MKLN1, ZCCHC12, MYO5A, NDST1, POGZ, ARHGEF10, ABCA2, CSDE1, FMN2, MIB1, NPRL2, DST, CHD6, TAF1, STAG1, HERC2, UBQLN1, HIVEP2, HARS1, ARL13B, NBEA, TRIM8, KDM5B, DNAJB9, PTPRK, DLG1, WDFY3, CNKSR1, HECTD1, IFT81, ZNF592, RNF38, CIT, YWHAG, ZNF451, CNOT3, TOP1, TRPM7, RELN, GOLGA3, COG1, ASH1L, KPNA1, RECK, CDC42BPB, DNM1, KANSL2, WAC, NISCH, TRIP12, FRY

Column: LSA-2021-01205_TableS4.xlsx-Sheet1-Unnamed_7
Genes (155): CUL9, ATM, DYNC1H1, FLNA, RAD54L2, CNOT3, RPH3A, TTC27, CEP85, OGT, SMARCA4, H3-3A, PEG3, ACTN4, ZNF175, ATP1A2, CLSTN3, RSL1D1, CNOT2, USP9X, DALRD3, SRGAP2, TRAF6, TNKS, MYO1E, ZNF133, CDC42BPB, UQCRC1, SLC5A6, WAC, LARS1, HECTD1, DYNC2I1, GNPTAB, CTNNB1, CCT2, POGZ, TBC1D4, KIF5B, PLEKHB2, BFSP1, BRWD1, PRKDC, AIP, ANK3, AGAP1, BHLHE40, LRRC4, ADAMTS9, HSPA9, HOOK3, ATRX, CLTC, DSP, ANK2, DYRK1B, SPTB, STXBP1, DNAI7, LRP2, RPS27A, DNM1, JPH3, FMN2, DNMT1, MTA1, ZMYM4, HUWE1, TAF1, CIT, CTBP1, DOCK3, CASK, PPP3CB, WIZ, KDM6A, PKD1, DST, EXOC7, EIF4G2, LRBA, LARP6, UBE4B, SGTB, MIA2, SMC1A, SYNGAP1, ARID1A, PCGF2, SEC23IP, VWF, ZNF365, SF1, MTMR3, SGSM3, DYRK1A, TRIOBP, DLG4, HIVEP2, SPTAN1, DHX30, MAST2, EEF1A2, WDR19, SPAST, TRIM9, CEP63, SH3D19, ZNF142, MYCBP2, SNRNP200, TRIM5, SNAP25, SUPT6H, DIS3L, KCNQ2, ZEB2, CNOT8, MED13, CTSB, CHD4, DDX3X, ROBO1, TRIP12, PTPRA, ATP6V1B2, DLGAP1, TRIO, IFT172, CAMSAP3, STAG1, MARK1, MED13L, DCHS2, PPP1R9A, KIF1A, ACTN1, ZNF197, SETDB1, NIPBL, LRP4, MADD, SKIL, NISCH, TRPM7, FRY, PRMT2, ATP2A2, TNKS2, PRPF8, PDE4DIP, SYNJ1, CAMK2A, ZNFX1, NRIP1

Column: LSA-2021-01205_TableS4.xlsx-Sheet1-Unnamed_9
Genes (76): TRIM32, VPS39, GFAP, DYRK1A, GDI1, ATP2A2, NIPBL, KCNQ2, RUNX1, LRP2, SYNE1, SBF1, SDHA, GAMT, GATM, PLP1, DPM1, MTMR2, ACTB, CEP290, CTNNB1, ANK3, IDS, IFT172, NSUN2, POLG, STXBP1, CASK, SPRED1, POLR3B, IQSEC2, SMC1A, SPTAN1, PARP1, SRGAP3, EIF4G1, AHCY, WDR19, TSPAN7, SMARCE1, NR4A2, CBS, COG8, ALDH5A1, PC, ARID1A, FLNA, SYNGAP1, PGK1, ATP1A2, DYNC1H1, TUBB2B, PAX6, ARFGEF2, PCNT, MYO1E, UBE2A, HUWE1, SOS1, ASPA, HLCS, MYT1L, LRP1, VLDLR, ZEB2, OBSL1, KDM6A, TSC2, ANK2, ATRX, SOX10, UBE3A, YWHAE, SHANK3, FBN1, SMARCA4

Column: LSA-2021-01205_TableS4.xlsx-Sheet1-Unnamed_11
Genes (86): MKLN1, RECK, ZNF592, FRY, MIB1, TOP1, THBS1, DNM1, GOLGA3, MAOA, FMN2, MADD, UBQLN1, RELN, ASCL1, KDM5B, HERC2, HIVEP2, NISCH, FAT1, KIF1A, ARHGEF10, CNOT3, TRIP12, HARS1, HECTD1, TRPM7, CIT, REPS2, DLG4, DST, ZNF565, CSDE1, PRPF39, ARL13B, NBEA, CNKSR1, IFT81, MED13, POGZ, COG1, RB1CC1, KDM5A, KIF5C, CHD6, MAPK8IP1, ZCCHC8, ASH1L, TNPO2, KPNA1, MYO5A, PIAS1, FRMPD4, NPRL2, TRIO, DLG1, RNF38, DNAJB9, NUP54, CRTAC1, WDFY3, ZCCHC12, TRIM8, WAC, CYTH1, TNKS2, PTPRK, EEF1A2, WDR13, ZNF451, MED13L, ABCA2, DDX3X, YWHAG, NDST1, BRWD1, NGEF, STAG1, PRKRA, CDC42BPB, TAF1, KANSL2, BRWD3, KDM6B, SLC6A1, ZNF292
